Paper: PMC3259435
Gene lists read by software from the paper's tables and supplementary files (Rummagene). Names were converted to human gene symbols, whatever the organism studied; row order is not kept.

Column: btr631.nxml--gene_New
Caption: found at the top four ranks and 12 others between ranks 6 and 54 (**Table 2**)  Disease genes recently added to OMIM and identified by the BioSim methodBRCA2KRT1FGFR1MAP2K1MTHFRPOMCGJB6GHRPPARGCFISLC2A4
Genes (11): BRCA2 CFI FGFR1 GHR GJB6 KRT1 MAP2K1 MTHFR POMC PPARG SLC2A4
